Paper: PMC12528806
Source: Rummagene, which extracts columns of genes from supplementary tables. Genes are given as human symbols even where the study used another organism, and not in the table's order.

Column: BRB3-15-e71001-s001.xlsx-Table_S2-GENE_SYMBOL
Genes (264): ABHD1 ABHD16A ABT1 ACSF2 ADAMTS19 ADGRB2 AGPAT1 ALDOA ANAPC1 ANAPC5 APOM ASB14 ASB2 ATF6B ATP6V0A2 BAG6 BLK BLMH BTN3A2 C10orf120 C19orf44 C4B C6orf136 C6orf15 C6orf47 CABLES2 CAMKK2 CAMKV CCDC102B CCDC134 CCDC88C CCDC90B CCHCR1 CDC42SE2 CDC50B CDSN CENPM CHSY3 CLDN23 CLIC1 CREG2 CSNK2B CTSB CXCL14 DCC DDAH2 DDX55 DNAH10 DNAJC1 DOC2A DOCK3 DRAP1 EHBP1L1 EIF2B1 EIF4EBP3 ELAVL2 ENTHD1 ERI1 FAM167A FAM89B FANCL FDFT1 FIMP1 FLOT1 FOXP2 FUT8 GABBR1 GDPD3 GFRA2 GLS2 GNAI2 GNAT1 GP1BA GPANK1 GPX5 GTF2H3 GTF2H4 H2AC11 H2BC12 H2BC7 HIRIP3 HLA-B HLA-DPA1 HLA-DPB1 HLA-DQB1 HLA-DRB1 HLA-F HLA-G HSPA1A HSPA1L HTT IER3 IL33 IL33R IL4R INO80E IP6K1 IP6K3 JAML KBTBD12 KLHDC8B LHFPL7 LIMK1 LINC02210-CRHR1 LINGO1 LSM2 LTA LY6G5B LY6G5C LY6G6F MAD1L1 MAN2A1 MAP1LC3B MAP2K5 MAPK3 MDGA2 MED26 MEI1 MFHAS1 MICA MICB MLNR MOG MON1A MPIG6B MSANTD1 MSH5 MSL2 MSRA MST1R MTA3 MUC22 NAGA NCR3 NDUFA6 NEK9 NEUROG1 NFKBIL1 NKX2-1 NKX2-8 NRM NSMCE1 OR10AD1 OR2B3 OR2W1 OTUB2 P2RX4 P2RX7 PBX2 PCCB PCDHA1 PCDHA10 PCDHA11 PCDHA12 PCDHA13 PCDHA2 PCDHA3 PCDHA4 PCDHA5 PCDHA6 PCDHA7 PCDHA8 PCDHA9 PGBD1 PHETA2 PIAS1 PINX1 POM121L2 POU5F1 PPARD PPP1R10 PPP1R11 PPP1R3B PPT2 PRAG1 PREB PRG2 PRIMA1 PRM1 PRR30 PRRC2A PRRT1 PRSS16 PSORS1C1 PSORS1C2 PTK7 PTPRO QTMAN RAPGEF6 RBBP8NL RBM5 RBM6 RFX8 RILPL1 RNF150 RNF167 RNF39 RPP21 RPRML RUFY4 RUVBL1 SAXO2 SCAND3 SDK1 SEMA3F SFTA2 SHISA8 SKAP2 SLC25A11 SLC25A46 SLC27A2 SLC35E1 SLC38A3 SLC6A4 SLMAP SNRNP35 SNX20 SPATA2 SPINK1 SREBF2 STAG1 SYT7 TAOK2 TBX6 TCF19 TCTN2 TLCD3B TMED2 TMEM219 TMEM232 TMIGD1 TNF TNKS TNPO1 TPD52L3 TPH1 TRIM10 TRIM15 TRIM27 TRIM39 TRIM39-RPP21 TUBB UBA7 UQCC2 UVSSA VARS1 VARS2 VRK2 VWA7 WNT9B XKR6 YPEL3 ZDHHC12 ZKSCAN3 ZKSCAN4 ZKSCAN8 ZNF165 ZNF311 ZNF599 ZSCAN12 ZSCAN16 ZSCAN26 ZSCAN31 ZSCAN9
